Source: Rummagene, which extracts columns of genes from supplementary tables. Genes are given as human symbols even where the study used another organism, and not in the table's order.

Genes (808): ABCC3, ABCC8, ABTB2, ACKR1, ACOT12, ACSL5, ACTBL2, ADAM23, ADAMDEC1, ADAMTS14, ADCY7, ADCY8, ADGRF1, ADGRF4, ADGRV1, ADH1B, ADIG, ADIPOQ, ADTRP, AGTR2, AHNAK2, AICDA, AIM2, ALDH1A3, ALKAL2, ALOX15B, ALOX5, ALOX5AP, ALPK2, AMELY, AMPD1, ANKRD22, ANKRD30BL, ANXA1, ANXA3, APOA1, APOA4, APOA5, APOD, AQP3, AQP5, AQP9, ARHGAP36, ARHGEF38, ARSF, ARSI, ARSJ, ATP2B3, ATP4A, B3GNT3, BAIAP3, BANF2, BATF, BEND6, BEX1, BHLHE22, BICC1, BIRC3, BIRC7, BMAL1, BNC1, BRINP1, BRINP2, BTBD17, BTLA, C11orf97, C19orf33, C19orf81, C1R, C1S, C1orf116, C2CD4A, C2CD4B, C3, C5orf47, C6, C7, CABS1, CACNB4, CACNG4, CADM3, CAMK2N1, CAPN6, CAPSL, CARD11, CARD18, CATSPER1, CBLN1, CCL13, CCL17, CCL18, CCL19, CCL20, CCL21, CCL22, CCL23, CCN4, CCN5, CCNA1, CCR2, CD109, CD164L2, CD19, CD1A, CD1B, CD1C, CD1E, CD2, CD207, CD22, CD3D, CD3E, CD3G, CD5, CD52, CD55, CD69, CD70, CD79A, CDH11, CDH22, CDH3, CDO1, CEACAM6, CFAP47, CFB, CFH, CFI, CH25H, CHI3L1, CHI3L2, CHIT1, CHRDL1, CHRNA7, CIB4, CIMIP1, CITED1, CLCA2, CLCNKA, CLDN1, CLDN10, CLDN16, CLDN2, CLEC10A, CLEC4F, CLEC5A, CLIC5, CLPSL1, CLU, CNKSR2, CNNM1, CNTFR, CNTN1, CNTNAP2, COL10A1, COL11A1, COL1A1, COL24A1, COL3A1, COL6A5, COL7A1, COL8A1, COL8A2, COL9A3, COLEC12, COMP, CP, CPA3, CPAMD8, CPNE4, CR1, CREB5, CRISP2, CRLF1, CRLF2, CRYGC, CSF2, CSF2RB, CST2, CST6, CSTA, CT83, CTHRC1, CTLA4, CTNND2, CTSC, CTSE, CTSH, CUX2, CXCL10, CXCL11, CXCL13, CXCL14, CXCL17, CXCL2, CXCL3, CXCL5, CXCL8, CXCL9, CYP1B1, CYP2S1, CYSLTR2, CYTIP, DAPP1, DCLK1, DCN, DCSTAMP, DHRS9, DIO1, DIPK1C, DIRAS1, DLL3, DMRTB1, DNTT, DOK7, DPP4, DPP6, DPPA2, DPT, DRAXIN, DSC3, DTX4, DUSP5, EBF4, EBI3, EDN3, EHF, ELF3, ELFN2, ENTPD2, EPHA10, EPHA8, EPHB3, EPHX3, ERBB3, EREG, ERMN, ESPN, ETNPPL, ETV7, EVA1A, F2RL2, F5, FABP4, FAM167A, FAM178B, FAM20A, FAM240C, FAP, FBLN1, FBN3, FCAMR, FCER1A, FCER2, FCGR2B, FCHO1, FCRL1, FCRL2, FCRL3, FCRL4, FCRL5, FCRLA, FDCSP, FER1L6, FGF10, FGF20, FGFBP1, FIBCD1, FLRT1, FLT3, FN1, FOXA3, FOXI2, FOXQ1, FREM1, FRMD5, FUT3, FXYD3, G0S2, GABBR2, GABRB2, GABRG1, GALNT5, GALNTL6, GAP43, GATA5, GBP2, GBP5, GBP6, GC, GCNT4, GJB3, GLDC, GLDN, GNAT3, GNLY, GPNMB, GPR153, GPR171, GPR31, GPR37, GREM1, GRHL3, GRIA3, GRM4, GSG1L2, GZMK, H2AC25, H3C14, HAPLN3, HAS2, HCN4, HES2, HGD, HLA-DOA, HLA-DOB, HLA-DPA1, HLA-DQA1, HLA-DQA2, HLA-DQB1, HLA-DQB2, HLA-DRA, HLA-G, HMGA2, HNF1B, HPCAL4, HS6ST3, HSD11B1, ICAM1, ICAM3, ICAM5, ICOS, IFNA2, IGF2BP2, IGFBP5, IGFBP6, IGFBPL1, IGFL2, IGFN1, IGLL5, IL17RD, IL18, IL1R2, IL1RAP, IL2RG, IL33R, IL36RN, IL4I1, IL7R, INAVA, INHBB, INHBC, INSL3, IRX6, ISL1, ITGA2, ITGB8, ITGBL1, ITK, IVL, JAK3, JCHAIN, KCNAB1, KCNJ2, KCNJ5, KCNK16, KCNN4, KCNQ3, KCNT2, KCTD8, KIAA1755, KIF1A, KLK10, KLK11, KLK12, KLK15, KLK3, KLK7, KLRK1, KPLCE, KRT13, KRT15, KRT17, KRT19, KRT25, KRT28, KRT5, KRT6A, KRT6C, KRT71, KRT80, KRTAP19-6, KRTAP9-4, LAMB3, LAMP5, LAX1, LBP, LCE2A, LCN10, LCN2, LCN6, LCP1, LDLR, LGALS13, LGALS2, LGALS3, LGI3, LINGO2, LIPH, LMNTD1, LOC102723407, LOC102724971, LOX, LPAR5, LRG1, LRRC15, LRRK2, LRRN4CL, LRRTM4, LRTM2, LTB, LTBP1, LUM, LY6G6C, LY9, LYZ, MAB21L4, MACC1, MAMLD1, MAPK4, MARCO, MATN3, MCEMP1, MEDAG, MET, MFAP2, MFAP4, MFAP5, MFGE8, MGAT3, MICAL2, MILR1, MISP, MMEL1, MMP11, MMP12, MMP13, MMP16, MMP3, MMP7, MPZL2, MRC1, MRC2, MRO, MS4A1, MSI1, MSLN, MST1R, MT1F, MT1G, MT1H, MTMR11, MUC1, MUC16, MUC21, MXRA8, MYBPC2, MYBPH, MYO1G, MYT1, MZB1, NALCN, NAPSA, NAT16, NCAM1, NCOR2, NDST4, NECTIN4, NELL2, NEU4, NEXMIF, NFE2L3, NGEF, NGFR, NIM1K, NKX3-2, NMU, NNMT, NOD1, NOD2, NOX5, NPHS1, NPPC, NPY4R, NPY4R2, NR2E1, NRP2, NTS, NWD2, NXPH2, OGDHL, OGN, OLAH, OMD, OPCML, OR13A1, OR2AT4, OR2I1, OR2M4, OR2T8, OR2W3, OR2Y1, OR4A47, OR4E2, OR52E8, OR5B3, OR6C65, OTOS, P2RX5, P2RY10, P2RY6, PAGE3, PAX1, PAX5, PCDH9, PCSK2, PDE5A, PDGFRA, PDLIM4, PDZK1IP1, PDZRN4, PHACTR3, PHEX, PHYHIP, PI15, PI16, PIP, PKP1, PKP2, PLA2G2A, PLA2G2D, PLA2G5, PLAG1, PLAU, PLAUR, PLCD3, PLEKHA4, PLEKHA6, PLEKHD1, PLEKHN1, PLG, PLPPR1, PLXNC1, PMAIP1, PNMA6A, PNOC, PNPLA5, PODN, PODNL1, POU2AF1, POU2F3, PPP1R1B, PRELP, PRIMA1, PRMT8, PRODH, PROS1, PRR15, PRR23B, PRRT4, PRSS1, PRSS12, PRSS2, PRSS23, PSG4, PSG8, PTGER2, PTGS2, PTPN22, PTPN7, PTPRC, PTPRD, PTPRE, PWWP3B, PYGM, PYHIN1, QPCT, QPRT, RAB27B, RAC2, RAET1E, RAG2, RAMP1, RARRES1, RARRES2, RASGEF1A, RASGRF1, RASSF10, RBBP8NL, RDH5, RET, RFX4, RGS1, RGS13, RGS8, RHOH, RHOV, RIMS4, RIPPLY1, RNF157, RNF183, ROR1, RSPO3, RSPO4, RTL4, RUNX1, RUNX2, RXRG, RYR1, S100A10, S100A2, S100B, SACK1A, SCARA3, SCARA5, SCEL, SCGB2A1, SCGN, SCNN1A, SDC4, SDK1, SDR16C5, SELENOV, SEMA3C, SEMA3D, SERPINA1, SERPINA5, SERPINA9, SERPINB2, SERTM1, SFN, SFRP2, SFRP4, SFTPA2, SFTPB, SFTPC, SH2D1A, SH2D6, SIGLEC15, SIGLEC6, SIK1, SIRPG, SIT1, SLAMF1, SLAMF6, SLAMF7, SLAMF8, SLC10A2, SLC17A4, SLC17A9, SLC22A31, SLC25A47, SLC27A6, SLC28A3, SLC29A4, SLC34A2, SLC38A4, SLC43A3, SLC4A4, SLC5A8, SLC6A14, SLC6A17, SLC6A20, SLCO4A1, SLCO5A1, SLCO6A1, SLIT2, SLITRK6, SLPI, SMIM24, SMIM32, SNAP25, SNAP91, SNCAIP, SNX20, SNX22, SORCS2, SOX3, SP140, SPATA31A1, SPIB, SPMIP8, SPOCD1, SPOCK2, SPON1, SPTBN2, SPX, SRARP, SRPX2, ST6GALNAC5, STAC, STAP1, STAT4, STEAP1, STK17B, STMN2, STRA6, STXBP5L, SULF1, SULT2B1, SVEP1, SYN1, SYNDIG1L, SYNGR3, SYT1, SYT12, SYT3, SYTL5, TACSTD2, TAS1R2, TBX22, TCERG1L, TCIM, TCL1A, TCP11X2, TECTB, TEKT4, TENM1, TERB2, TFAP2C, TFF3, TGFBR3L, TGM1, TGM2, THBS2, TIFAB, TIGIT, TIMP1, TINCR, TLR10, TM4SF1, TM4SF4, TMC8, TMED7, TMEM100, TMEM130, TMEM132D, TMEM163, TMEM184A, TMEM236, TMEM238L, TMEM255A, TMEM40, TMEM59L, TMEM92, TMPRSS11E, TMPRSS4, TMPRSS6, TNC, TNFRSF12A, TNFRSF13B, TNFRSF17, TNFRSF18, TNFRSF9, TNFSF11, TNFSF14, TNFSF18, TNFSF9, TP63, TPO, TPSAB1, TREM1, TRIM29, TRIM48, TRIM58, TRPC5, TRPM3, TRPV6, TUBB3, TUSC3, UBASH3A, UBD, UBE2U, UGT2A3, UNC5CL, VAT1L, VCAN, VTCN1, WFDC6, WNT10A, WNT2, WNT4, WNT9B, WSCD2, XAGE5, XCR1, XDH, XKR4, XKRX, YPEL4, ZBP1, ZCCHC12, ZDHHC22, ZMAT4, ZNF385B, ZNF474, ZNF536, ZNF831
Column: DataSheet_1.xlsx-Supplementary_Table1-Supplementary_Table_1_DEGs_in_THCA_patient_subgroups_with_high_and_low_LNM_potential
Caption: and 332 downregulated genes were identified in the LMN High group of patients ( **Supplementary Table 1**)  Click here for additional data file

Genes (1487): A4GALT, AAAS, ABCA7, ABCC1, ABI3BP, ABLIM1, ABO, ABTB1, ABTB2, ABTB3, ACADL, ACADVL, ACBD7, ACCS, ACIN1, ACKR1, ACKR3, ACOT7, ACP5, ACSF2, ACSS1, ACTA2, ACTG1, ACVR1, ACVRL1, ADAMTS1, ADCY6, ADD3, ADGRA2, ADGRA3, ADK, ADM2, ADORA1, AEBP1, AFAP1L1, AGAP3, AGER, AGR2, AGT, AHNAK2, AIF1L, AK1, AKAP12, AKAP17A, AKAP8L, ALDH1A1, ALDH1A3, ALDH3B1, ALOX15B, ALOX5, ALOX5AP, ALS2CL, AMIGO2, AMOT, AMPD2, AMT, ANAPC2, ANGPTL1, ANKRA2, ANKRD10, ANKZF1, ANPEP, ANTXR1, ANXA1, AOC3, AP1G2, AP1M2, AP1S1, AP2A2, APBB2, APBB3, APLP2, APOC1, APOD, APOE, APOL3, AQP5, ARAP2, ARAP3, ARFGAP1, ARGLU1, ARHGAP21, ARHGAP24, ARHGAP36, ARHGAP4, ARHGAP6, ARHGEF1, ARHGEF10, ARHGEF10L, ARHGEF15, ARHGEF17, ARHGEF7, ARID5A, ARMCX3, ARMCX6, ARRDC4, ASF1B, ASNS, ASPNAT, ASXL1, ATAT1, ATG16L2, ATG4B, ATN1, ATOH8, ATP10D, ATP2A3, ATP8A1, ATP8B2, ATXN2L, AXIN2, B3GAT1, B3GNT3, B3GNT7, B3GNT8, BAHCC1, BASP1, BAZ2A, BBC3, BBOX1, BBS4, BCAM, BCAS4, BCL2L11, BCL3, BCL6, BCS1L, BEX1, BHLHE41, BHMT2, BID, BIRC7, BOP1, BRD8, BRICD5, BRINP1, BTAF1, BTBD19, BTNL9, C11orf96, C19orf33, C1QL1, C1QTNF1, C1R, C1S, C1orf116, C6orf136, C7, C9orf72, CA12, CA4, CABIN1, CALCOCO2, CALHM2, CAMK2G, CAMK2N1, CBLN1, CCDC146, CCDC3, CCDC69, CCDC93, CCL13, CCL17, CCL18, CCL19, CCL21, CCL28, CCL3, CCM2L, CCND1, CCND2, CCNL1, CCNL2, CD164L2, CD207, CD248, CD302, CD34, CD36, CD44, CD52, CD55, CD63, CD74, CD82, CD83, CDADC1, CDC25B, CDH1, CDH13, CDH2, CDH24, CDH3, CDH4, CDH5, CDH6, CDK10, CDK5RAP3, CDKN1A, CDKN2B, CDON, CDT1, CEACAM6, CEBPD, CENATAC, CENPT, CEP95, CES1, CES4A, CFB, CFD, CFH, CFI, CFLAR, CHCHD10, CHD3, CHI3L1, CHI3L2, CHIT1, CHKA, CHST2, CITED1, CKLF, CKS2, CLASRP, CLCN6, CLCNKB, CLDN1, CLDN10, CLDN16, CLDN2, CLDN4, CLDN5, CLDN7, CLDN9, CLK1, CLK2, CLK4, CLU, CLUH, CMTM6, CNFN, CNN1, CNOT3, COL12A1, COL13A1, COL16A1, COL18A1, COL23A1, COL4A3, COL4A5, COL5A3, COL6A1, COL6A2, COL6A3, COL8A1, COL8A2, COL9A2, COLGALT1, COPZ2, CORO2A, CORO6, COXFA4L3, CPSF1, CPSF7, CPXM1, CPXM2, CRABP1, CRABP2, CREBZF, CRELD2, CRISPLD2, CROCC, CRYAB, CSAD, CSF2, CSGALNACT1, CSRP2, CST6, CTC1, CTSB, CTSC, CTSD, CTSF, CTSH, CTSK, CTSS, CTXN1, CUL9, CWC25, CXADR, CXCL10, CXCL12, CXCL16, CXCL17, CXXC1, CXXC5, CYGB, CYP1B1, CYP2S1, CYSLTR2, CYTH3, D2HGDH, DAAM2, DAB2, DAPK1, DAPK2, DAPL1, DCAF8, DCN, DCSTAMP, DCUN1D4, DDAH1, DDR2, DDX17, DDX39A, DENND4B, DEPDC1B, DEPTOR, DGCR8, DGKD, DHPS, DHRS3, DHX16, DHX38, DICER1, DIO1, DIRAS3, DLL1, DMPK, DMTF1, DNASE1L3, DOCK5, DOCK6, DOK7, DPH1, DPH2, DPH7, DPP4, DPT, DPYSL2, DSC2, DSG2, DSP, DTX3, DTX4, DUS3L, DUSP4, DUSP5, DUSP6, DVL3, DXO, DYNC1LI2, E2F1, E2F4, EBF4, EBI3, ECE1, ECHDC2, ECSCR, EDC4, EDN3, EDNRB, EFCAB13, EFEMP1, EFHC1, EFHD1, EFHD2, EFS, EGFL7, EGR2, EIF2B5, ELAPOR2, ELF3, ELL2, ELMO1, ELN, EMCN, EMILIN1, EMILIN2, EML3, ENDOD1, ENG, ENGASE, ENKD1, ENOSF1, ENTPD1, ENTPD4, ENTPD6, ENTREP1, EPAS1, EPB41L2, EPHA10, EPHB3, EPHB4, EPHX1, EPHX4, EPOR, EPS8L2, ERBB3, ERG, ERP27, ESM1, ESPN, ESRP2, ETHE1, ETNK2, ETS2, ETV4, ETV5, EVA1A, EVA1B, EVL, EXOC3L1, EXOC3L2, EYA2, EZH1, F13A1, F2RL3, F3, FAAH, FABP4, FABP5, FAHD2A, FAM107A, FAM110D, FAM167A, FAM171A2, FAM193B, FAM20A, FAM219A, FAN1, FASN, FASTK, FAXDC2, FBLN1, FBLN2, FBLN5, FBN1, FBXL6, FBXO2, FBXO9, FCER1A, FCGBP, FCGR3A, FCHSD1, FCN3, FES, FGF1, FGFR1, FGL2, FHIP1B, FHIP2B, FHL1, FHL2, FIBIN, FILIP1L, FKBP5, FLCN, FLRT3, FLT4, FLYWCH1, FMOD, FN1, FNBP4, FNDC4, FOSB, FOXQ1, FRMD3, FSTL1, FUBP1, FUCA1, FXYD5, FXYD6, FYRD1, FZD4, FZD8, GABBR1, GABBR2, GABRB2, GABRD, GADD45B, GADD45G, GALE, GALNT7, GALT, GAP43, GBA2, GBP2, GBP3, GDF15, GDI1, GEM, GGA1, GGA3, GGCT, GGT6, GGT7, GIGYF1, GIMAP8, GJB3, GLT1D1, GLT8D2, GNA14, GNAI1, GNG11, GOLGA8A, GOLGA8B, GOLT1A, GON4L, GORASP1, GPR4, GPRASP1, GPX1, GPX3, GRB10, GRB7, GRHL3, GRK5, GSDMB, GSTM2, GSTT2B, GTPBP2, GYPC, HACD3, HBA2, HBB, HDAC6, HDAC7, HECTD4, HES6, HEY2, HEYL, HFE, HGD, HID1, HIP1R, HK2, HLA-DMB, HLA-DPA1, HLA-DPB1, HLA-DQA1, HLA-DQA2, HLA-DQB1, HLA-DQB2, HLA-DRA, HLA-DRB5, HLA-G, HLF, HMGA1, HMGA2, HNRNPH1, HOOK2, HPCAL4, HPN, HRK, HSD11B2, HSPA12A, HSPA12B, HSPB6, HSPB7, HSPB8, HSPG2, HTRA3, ICAM1, ICAM5, ID3, IDS, IDUA, IFIT2, IFITM1, IFITM2, IFITM3, IFRD1, IFT140, IFT172, IFT25, IFTAP, IGF2, IGFBP6, IGFBP7, IGFL2, IGFN1, IGSF1, IKBKB, IKZF3, IL11RA, IL18, IL1R1, IL1RAP, IL1RN, IL32, IL33, IL4I1, ILDR1, IMPA1, IMPA2, ING5, INHBB, INMT, INPP5E, INPP5J, INPPL1, INTS3, IQGAP2, IRF7, IRS1, ISG15, ISM1, ITGA1, ITGA2, ITGA3, ITGA5, ITGA7, ITGB2, ITGB4, ITM2A, ITPR1, IVD, IYD, JAG1, JAM2, JAM3, JCHAIN, KANK3, KANSL1L, KANSL3, KAT2A, KATNIP, KCNAB1, KCNC3, KCNE4, KCNIP3, KCNJ15, KCNJ2, KCNJ8, KCNK1, KCNN4, KCNQ3, KCTD14, KCTD15, KDELR3, KDM4B, KDM6B, KIF12, KIFC2, KIFC3, KIT, KIZ, KLF13, KLF2, KLF4, KLF9, KLHDC7B, KLHDC8A, KLK10, KLK11, KLK7, KMT2B, KMT2D, KNSTRN, KRT17, KRT18, KRT19, KRT80, LAD1, LAGE3, LAMA5, LAMB2, LAMB3, LAMC2, LAMP3, LAMP5, LAYN, LBR, LCAT, LCN2, LCP1, LDB2, LDHD, LEMD1, LENG8, LGALS3, LGI3, LIFR, LIMK2, LIMS2, LIPG, LIPH, LMBR1L, LMF2, LMO3, LMOD1, LONRF1, LONRF2, LONRF3, LPAR1, LPAR2, LPAR5, LPIN3, LRCH4, LRG1, LRIG1, LRP1, LRP2, LRP4, LRP8, LRRC14, LRRC32, LRRC45, LRRC75A, LRRC75B, LRRK2, LSR, LSS, LST1, LTB, LUC7L, LUC7L3, LUM, LY6E, LY86, LYZ, LZTR1, MACC1, MADD, MAFK, MALL, MAN1A1, MAN2A2, MAN2C1, MANEAL, MAOB, MAP1B, MAP1LC3A, MAP3K3, MAP3K4, MAP3K6, MAPK11, MAPK15, MAPK8IP3, MAPKBP1, MAPRE3, MARCO, MAT2A, MATCAP1, MATN2, MAU2, MBD1, MBD6, MCM3AP, MDC1, MDK, MDM4, ME1, MED12, MED13L, MED23, MED24, MEDAG, MET, METTL17, METTL3, MFAP2, MFAP4, MFNG, MGAT3, MGLL, MGP, MIB2, MICAL1, MICALL2, MINK1, MIOX, MISP, MLLT6, MLPH, MLXIP, MLXIPL, MMP2, MMP7, MMP9, MNMIP1, MOCS1, MON2, MPZL2, MRC2, MRI1, MROH1, MRPL14, MRPL17, MSANTD2, MSL1, MSRB3, MST1, MT-ATP8, MT-CYB, MT-ND2, MT-ND4L, MT1F, MT1G, MT1H, MT1M, MT1X, MTA1, MTERF2, MTERF4, MTHFD2, MTMR4, MUC21, MUS81, MUTYH, MYC, MYCT1, MYH10, MYH11, MYO15B, MYO1G, MYSM1, MZF1, NAA40, NAB2, NADK, NAT9, NBEAL2, NBPF15, NCAM1, NCKAP5L, NCMAP, NDOR1, NDRG1, NDRG2, NDUFV1, NECAB3, NEK9, NELL2, NEURL1B, NEURL4, NFAT5, NFATC2IP, NFATC4, NFE2L3, NFIL3, NFKBIZ, NFRKB, NGEF, NGFR, NICN1, NICOL1, NID1, NINL, NIPAL3, NISCH, NKAIN4, NKTR, NLGN2, NMB, NMU, NNMT, NOP2, NOS3, NOTCH1, NOTCH4, NPC2, NPIPB15, NPR1, NPR3, NPTXR, NPY1R, NR1H3, NR2C1, NR2C2, NR2F1, NR2F2, NR4A1, NRBP2, NRCAM, NRP2, NSMCE4A, NSMF, NTN4, NUAK2, NUDT16, NUMBL, NUPR1, NXF1, OBSL1, OCIAD2, OGDHL, OGT, OLFM2, OLFML2B, OLR1, ORC2, ORMDL3, OSBPL1A, OSBPL3, OSBPL5, OSMR, OTOS, P4HA2, PABPC1L, PABPN1, PAFAH1B3, PALD1, PAN2, PANX2, PAPSS2, PARP6, PASK, PAWR, PAX8, PAXBP1, PBX2, PC, PCBP4, PCED1A, PCF11, PCGF3, PCOLCE, PCP4, PCSK1N, PCSK2, PDE2A, PDE4C, PDE5A, PDE7A, PDE8A, PDE9A, PDGFC, PDGFD, PDGFRB, PDLIM4, PDPR, PDZK1IP1, PEAR1, PEG10, PER1, PERP, PEX1, PFKFB2, PGF, PGS1, PHF11, PHKA2, PHLDA2, PHLDB1, PHYHIP, PHYKPL, PICK1, PIDD1, PIGG, PIM1, PIM3, PIR, PITRM1, PLA2G12B, PLA2G2C, PLA2G6, PLA2R1, PLAC9, PLAU, PLAUR, PLCD3, PLCG1, PLD2, PLEKHH1, PLEKHJ1, PLEKHN1, PLN, PLSCR4, PLVAP, PLXNA1, PLXNA3, PLXNB1, PLXNC1, PMAIP1, PMP22, PNISR, PNN, PNPLA2, PNPLA7, POFUT2, POGZ, POLG, POLI, POLM, POLR3E, POU2AF3, PPARGC1A, PPFIBP1, PPP1R12C, PPP1R13B, PPP1R1B, PPP2R5B, PPP6R2, PPWD1, PRDM1, PRDM16, PRELP, PRICKLE2, PRKG1, PRKX, PRMT9, PROS1, PRP4K, PRPF3, PRPF38B, PRPF39, PRPSAP1, PRR15, PRR36, PRRX1, PRRX2, PRSS2, PRSS23, PRX, PSD3, PTCD3, PTCHD4, PTGDS, PTN, PTPRB, PTPRE, PTPRF, PTPRS, PYROXD2, QPCT, QTRT1, RAB17, RAB27A, RAB38, RAC2, RAD23B, RAD52, RAD9A, RANBP10, RAP1GAP, RARB, RARRES2, RASD2, RASGRF1, RASIP1, RASL11A, RASL12, RASSF1, RASSF4, RBBP6, RBM17, RBM19, RBM25, RBM39, RBM4B, RBM5, RBM6, RBMS1, RCAN2, RCN3, REC8, RECQL5, REV1, REXO1, RGL2, RGL3, RGS16, RGS2, RGS5, RHNO1, RHOJ, RHOT2, RHPN1, RIC1, RIC3, RIC8B, RIMKLB, RIMS4, RINL, RIPK3, RMI2, RNF128, RNF19A, RNF213, RNF44, RNPC3, ROBO4, ROR2, RPL41, RPS4X, RRAD, RSAD1, RSPO4, RSRP1, RTN4R, RUFY3, RUSC2, RXRB, RXRG, RYR1, S100A1, S100A11, S100A13, S100A2, S100A5, S100A6, S100A8, S100A9, S1PR1, SAFB2, SAMHD1, SASH1, SBF1, SBNO2, SCARF1, SCARF2, SCD5, SCEL, SCG5, SCN4A, SCN4B, SCNN1B, SCUBE3, SDC1, SDC4, SDK1, SDR39U1, SECISBP2, SEL1L3, SELE, SELENBP1, SELPLG, SEMA3B, SENP7, SERINC2, SERPINA1, SERPINE1, SERPINF1, SERPING1, SETD1B, SETD5, SETDB1, SEZ6L2, SF1, SFN, SFRP2, SFRP4, SFTPB, SGK1, SGSM2, SGSM3, SH2B1, SH2D3C, SH2D4A, SH3BP5, SH3PXD2A, SHANK3, SHC2, SHROOM4, SIDT2, SIN3B, SLA, SLC12A4, SLC12A7, SLC16A2, SLC16A5, SLC19A2, SLC1A1, SLC22A31, SLC25A25, SLC25A27, SLC25A28, SLC25A29, SLC25A36, SLC25A42, SLC26A4, SLC26A7, SLC27A2, SLC27A6, SLC30A2, SLC34A2, SLC35F2, SLC38A2, SLC38A5, SLC39A13, SLC39A14, SLC43A1, SLC43A3, SLC4A11, SLC4A4, SLC5A8, SLCO2A1, SLFN11, SLIT1, SLPI, SMAD9, SMARCC2, SMG1, SMIM1, SMIM10, SMIM10L2A, SMIM14, SMOC2, SMPD4, SMPDL3B, SMTN, SNAI1, SNAI2, SNED1, SNRK, SNRNP70, SNTA1, SOCS2, SOD3, SORBS2, SORCS2, SOWAHB, SOX13, SOX18, SOX4, SPAG9, SPARCL1, SPATA20, SPATS2L, SPG7, SPHK2, SPINK2, SPINT1, SPOCK2, SPP1, SPPL2B, SPRY2, SPSB1, SPTBN1, SPTBN2, SPX, SRCAP, SREK1, SRL, SRPX, SRRM1, SRRM2, SRRT, SRSF10, SRSF11, SRSF2, SRSF5, SRSF6, SSX1, ST14, ST6GALNAC5, STAB1, STAC, STARD13, STARD8, STAT1, STAT2, STC1, STEAP4, STK11IP, STK25, STK32A, STK36, STMN1, STON2, STRA6, STX11, STX16, SUGP2, SULT1C2, SULT2B1, SUN1, SUN2, SUPT7L, SUSD4, SYBU, SYDE1, SYNE1, SYNGR1, SYNM, SYPL2, SYT12, SYTL1, SYTL4, SYTL5, SZT2, TACC1, TACC2, TACSTD2, TAF1C, TAF6L, TAGLN, TAMALIN, TAOK2, TAPT1, TARBP1, TARBP2, TBC1D2, TBC1D4, TBX2, TC2N, TCEAL2, TCERG1, TCERG1L, TCF4, TCF7L1, TCIRG1, TDRD10, TEAD2, TEAD4, TEKTIP1, TELO2, TENM1, TESC, TESK1, TFCP2L1, TFF3, TGFA, TGFB3, TGFBR1, TGFBR2, THBD, THBS1, THBS2, THBS3, THRSP, TIA1, TIAL1, TIAM1, TIE1, TIMP1, TIMP2, TIMP3, TINAGL1, TIPARP, TJAP1, TK1, TLCD1, TLE1, TLE2, TM4SF4, TMBIM4, TMC6, TMCC3, TMEM119, TMEM139, TMEM163, TMEM171, TMEM204, TMEM215, TMEM220, TMEM234, TMEM259, TMEM47, TMEM50B, TMEM63A, TMEM79, TMEM80, TMEM88, TMEM92, TMEM98, TMOD1, TMPRSS2, TMPRSS4, TMPRSS6, TMSB10, TMSB4X, TMT1B, TNC, TNFRSF10C, TNFRSF11B, TNFRSF12A, TNFRSF14, TNFRSF21, TNFSF10, TNK2, TNRC6A, TNS1, TNS2, TNS3, TOP6BL, TP53I11, TP53INP2, TPCN1, TPD52L1, TPM2, TPO, TPPP, TRABD, TRAF1, TRAM2, TREM1, TREM2, TRIB2, TRIM14, TRIM29, TRIP10, TRMT1, TRMT10B, TRMT13, TRMT2A, TRPC5, TRPC6, TRPM4, TSC1, TSC2, TSC22D1, TSC22D3, TSHZ3, TSPYL2, TTC14, TTC17, TTC32, TTYH2, TUB, TUBGCP6, TUSC3, TXNIP, TYK2, TYMP, TYROBP, U2AF1L4, UBA7, UBE2G2, UBE2QL1, UBXN11, UCHL1, UCKL1, UCP2, UIMC1, ULBP2, ULK1, UNC5B, USP40, USP54, VAMP8, VCAN, VEGFA, VLDLR, VPS16, VPS52, VSTM2L, VWF, WASF3, WDR19, WDR59, WDR6, WDR72, WFS1, WNT10A, WSB1, XKRX, XPR1, YJU2B, ZBTB17, ZC3H7A, ZCCHC12, ZCCHC24, ZDHHC17, ZDHHC8, ZEB1, ZFC3H1, ZFP36, ZFP36L2, ZMAT1, ZMAT3, ZMIZ2, ZNF10, ZNF154, ZNF160, ZNF211, ZNF248, ZNF251, ZNF266, ZNF302, ZNF316, ZNF335, ZNF384, ZNF512B, ZNF518A, ZNF580, ZNF589, ZNF692, ZNF703, ZNF76, ZNF83, ZRANB2, ZSWIM8, ZZEF1
Column: DataSheet_1.xlsx-Supplementary_Table3-Supplementary_Table_3_Identification_of_nine_gene_modules_and_their_constituent_genes_using_WGCNA
Caption: and 332 downregulated genes were identified in the LMN High group of patients ( **Supplementary Table 1**)  Click here for additional data file

Genes (227): ABTB2, ACKR3, ACSF2, ACSS1, ACVR1, ADM2, AHNAK2, ALDH1A1, ALDH1A3, ALDH3B1, ALOX15B, ALOX5, AMOT, ANPEP, B3GNT3, BASP1, C1orf116, CBLN1, CCL13, CCND1, CD164L2, CD55, CDC25B, CDKN1A, CDON, CEACAM6, CES1, CFH, CFI, CLCNKB, CLDN1, CLDN10, CLDN16, CLDN4, CLDN7, COL23A1, COL8A1, COL8A2, COPZ2, CRABP1, CRABP2, CRELD2, CRYAB, CSGALNACT1, CTSC, CTSD, CYP2S1, DAPK2, DDR2, DEPTOR, DIO1, DPP4, DSG2, DSP, DUSP6, ELF3, ELMO1, ENDOD1, EPHB3, EPHX1, EPHX4, ERBB3, EVA1A, FAAH, FAHD2A, FAM20A, FCGBP, FHL1, FHL2, FMOD, FN1, FNDC4, FOXQ1, FUCA1, FXYD6, FZD8, GABRB2, GADD45G, GBP3, GLT8D2, GNA14, GNAI1, GPX3, GRB7, HGD, HLA-G, HLF, HSD11B2, HSPB7, ICAM1, ID3, IDS, IFIT2, IFT25, IL18, IL1RAP, IL1RN, IMPA2, IQGAP2, ITGA2, ITGA3, ITPR1, IVD, IYD, KCNAB1, KCNIP3, KCNN4, KCNQ3, KDELR3, KIT, KRT19, LAMB3, LDHD, LGALS3, LIFR, LRG1, LRIG1, LRP2, MACC1, MAOB, MAP1LC3A, MATN2, ME1, MEDAG, MET, MGAT3, MIOX, MPZL2, MRC2, MT1F, MT1G, MT1H, MT1M, MT1X, MUC21, MYO1G, NCAM1, NDUFV1, NGEF, NPR3, NPTXR, NPY1R, NUAK2, OLFM2, OSMR, OTOS, PAPSS2, PDE9A, PERP, PGF, PLA2R1, PLAU, PLAUR, PMAIP1, PPARGC1A, PRKG1, PROS1, PRSS23, PTPRE, PTPRF, RAP1GAP, RCAN2, RGS16, ROR2, RRAD, S100A11, SCEL, SCNN1B, SCUBE3, SEMA3B, SH2D4A, SLC16A2, SLC1A1, SLC25A42, SLC26A4, SLC26A7, SLC27A6, SLC4A11, SLC4A4, SLC5A8, SMAD9, SMOC2, SNAI1, SOD3, SOX4, SPINT1, SPOCK2, SPP1, SPTBN2, SPX, ST14, STAC, STARD13, STEAP4, SYNE1, TBC1D2, TCF7L1, TEAD4, TFCP2L1, TFF3, THRSP, TLE1, TM4SF4, TMCC3, TMEM163, TMEM171, TMEM220, TMEM92, TMPRSS2, TMPRSS4, TMPRSS6, TNC, TNFRSF10C, TNFRSF11B, TNFRSF21, TP53INP2, TPO, TPPP, UCHL1, ULBP2, VLDLR, VSTM2L, WDR72, WFS1, WNT10A, XPR1, ZMAT3
Column: DataSheet_1.xlsx-Supplementary_Table4-Unnamed_6; DataSheet_1.xlsx-Supplementary_Table4-Unnamed_8
Caption: and 332 downregulated genes were identified in the LMN High group of patients ( **Supplementary Table 1**)  Click here for additional data file

Genes (12): ALDH1A1, ANPEP, CCND1, ERBB3, FN1, ITGA3, KRT19, NCAM1, PLAU, PLAUR, SNAI1, SPP1
Column: DataSheet_1.xlsx-Supplementary_Table5-Supplementary_Table_5_Differential_expression_of_LNM-related_hub_genes_in_patients_with_high_and_low_LNM_potential; DataSheet_1.xlsx-Supplementary_Table7-Unnamed_1; DataSheet_1.xlsx-Supplementary_Table9-Unnamed_1
Caption: and 332 downregulated genes were identified in the LMN High group of patients ( **Supplementary Table 1**)  Click here for additional data file

Genes (19): ALDH1A1, ANPEP, CCND1, CTDSP1, CTDSP2, CTDSPL, ERBB3, FGFR1, FN1, GSK3B, ITGA3, KRT19, NCAM1, PLAU, PLAUR, SNAI1, SPP1, TGFBR1, TGFBR2
Column: DataSheet_1.xlsx-Supplementary_Table6-Unnamed_4
Caption: and 332 downregulated genes were identified in the LMN High group of patients ( **Supplementary Table 1**)  Click here for additional data file

Paper: PMC10739373
